Source: Rummagene, which extracts columns of genes from supplementary tables. Genes are given as human symbols even where the study used another organism, and not in the table's order.

Genes (24): LYPD3, HSPA1A, HAS1, MCOLN3, FCGR3B, NRARP, DEFA1B, HSPA1B, UPB1, HSD11B1, VSTM1, PPARG, PTGS2, MMP9, DEFA1, ALPL, GPRC5A, RAMP3, AHRR, MACROD2, TCL1A, C3AR1, SNTG2, DEFA3
Column: mmc5.xlsx-Data_S4-Data_S4_Statistical_results_for_the_correlation_analysis; mmc5.xlsx-Data_S4-Unnamed_8
Caption: Multimedia component 5

Genes (17): PPARG, ALPL, C3AR1, DEFA1B, MCOLN3, DEFA1, ITGAD, COXFA4L3, AHRR, MACROD2, SNTG2, UPB1, FCGR3B, TCL1A, DEFA3, HSD11B1, RAMP3
Column: mmc3.xlsx-Data_S2-Data_S2_The_identified_DEGs_between_normal_N_Pre-MetS_P_and_MetS_M
Caption: Multimedia component 3

Genes (127): MYL9, ADCY6, RHOBTB1, PTPRF, TSPAN9, PLXNB3, PDE5A, MPL, TPM1, VWF, SAMD14, CA1, OSBP2, CDR2L, RSPH9, TAL1, RIPOR3, EGFL7, PRKG1, DNAH2, CYP4F3, ALOX12, VIL1, ASAP2, TREML1, SLC35D3, PPBP, CES1, CALHM5, NRGN, ARMC3, SHROOM4, WWC1, CCDC9B, CLU, PTPRN, GATA2, FCGR3B, NID2, BMP6, PARD3, HEMGN, ALPL, COL6A3, GP6, AQP10, MACROD2, EXOC3L2, ITGB5, RNF208, NTSR1, MPIG6B, PRKAR1B, ACSBG1, SELP, GRTP1, HTRA1, EGF, SPDYC, LTBP1, TDRP, CXCL5, LEFTY1, RHD, MYCT1, WASF3, CD34, OXTR, PLOD2, PEAR1, MMP25, MCOLN3, PCSK6, NFIB, PCYT1B, PRKAR2B, GUCY1A1, CTDSPL, SH3TC2, TNFSF4, CMTM5, MMRN1, SLC6A4, CLEC1B, SEPTIN5, RBPMS2, F2RL3, PROS1, CHRNA2, CALD1, FCRL5, TRPC6, VEPH1, CDC14B, RAB6B, RAMP3, BAALC, FSTL1, GATA1, ITGA2B, PKHD1L1, ARHGAP6, MFSD2B, GNG11, SYTL4, SLC24A3, SEC14L5, ITGB3, TRIM40, CRHBP, PPP1R17, TTC7B, SPTB, C19orf33, LY6G6F, GP1BA, ABLIM3, SPARC, SLFN14, PDE3A, ABO, GUCY1B1, ENDOD1, LGALSL, SH3BGRL2, CTTN, NPR3
Column: mmc3.xlsx-Data_S2-Unnamed_1
Caption: Multimedia component 3

Genes (106): GRTP1, DNAH2, AQP10, DNM1, LILRA4, SLC46A1, ZNF185, PALD1, CTTN, SLC6A4, OR2W3, CDR2L, ERG, PARD3, SASH1, MYLK, FNDC10, MFSD2B, TRIM10, TRIM58, GATA2, CYP4F22, CD34, ITGB5, HBG1, EGF, ZNF175, ARMC3, LY6G6F, PEAR1, EHD3, PTPRF, ADCY6, ALOX12, OR2B6, HBD, ABLIM3, RPH3A, FADS2, CMTM5, SYTL4, VWF, FAM20A, SLC24A3, CRHBP, RSPH9, H2BC17, VEPH1, SAMD14, SCN9A, SPOCD1, PTPRN, WASF3, DYTN, ITGB3, AQP1, MARCO, SEMA3A, TMEM40, MAP1A, TSPAN9, ITGA2B, HBG2, SH3TC2, PDZK1IP1, SEC14L5, MEIS1, CCDC9B, NFIB, CDC42EP1, SPDYC, CUX2, PCSK6, C1QC, TRIM40, STEAP3, SLFN14, EPHA2, MYZAP, GP1BA, REEP1, TNFSF4, EXOC3L2, CXCL5, NHSL2, ARHGAP6, C1QB, OBSL1, GSTA1, CFAP161, OSBP2, CHRNA2, RAB6B, RIPOR3, PDE3A, SPTB, COL6A3, PLOD2, PCYT1B, PLXNB3, CALHM5, FAXDC2, GATA1, MPL, H4C9, UNC5B
Column: mmc3.xlsx-Data_S2-Unnamed_2
Caption: Multimedia component 3

Genes (50): HSPA1A, PMP22, GPRC5A, SLAMF8, LYPD3, CPAMD8, PTGS2, PADI6, MARCO, CYP2S1, AXL, CDC42EP1, HBG1, H2BC17, PRSS57, C2, CD300C, CLEC5A, HAS1, ETV7, GFRA2, TMEM176B, SNAI1, CSF1R, MMP9, GPNMB, ARPIN, C1QB, UNC5B, HSPA1B, SLC6A12, TMEM176A, VSTM1, EPHA2, SLC46A1, INHBA, ACVRL1, C1QC, ENHO, C1QA, CD209, CPED1, HBG2, TRPM4, SIRPB2, S100B, SLC35G2, ADGRE3, NRARP, GALR2
Column: mmc3.xlsx-Data_S2-Unnamed_3
Caption: Multimedia component 3

Genes (44): VSIG4, CADM1, EREG, LYPD3, NRARP, MGP, CCL3L1, GPRC5A, HSPA1B, SLC4A10, CALHM6, HSPA2, HSPA1A, HBA2, EPAS1, EGR3, FFAR3, GEM, ADAMTS1, EGR1, ADRA2B, ACKR3, BATF2, GCAT, VSTM1, LRRN3, KRT86, PLK2, PTGS2, HCAR2, XCL1, ABCG1, CXCL8, MMP9, SERPINB10, HAS1, LIF, CXCR6, HLA-DRB5, SIAH3, SDC3, EPPK1, RAP1GAP, HBA1
Column: mmc3.xlsx-Data_S2-Unnamed_4
Caption: Multimedia component 3

Genes (31): HBA2, DDR2, IL31RA, HBA1, PTPRG, CCL20, CNDP1, MGP, EGR1, PTGES, NUAK1, PAK6, GFPT2, NDRG4, MET, EPAS1, CXCR6, LRRN3, FGF9, SERPINB2, NBL1, SLC4A10, HCAR2, MCAM, RORC, ESPN, SERPINB10, CXCL8, SIAH3, MSR1, COXFA4L3
Column: mmc3.xlsx-Data_S2-Unnamed_5
Caption: Multimedia component 3

Paper: PMC10308104
